Source: Rummagene, which extracts columns of genes from supplementary tables. Genes are given as human symbols even where the study used another organism, and not in the table's order.

Genes (58): CMKLR2, MAGED1, FUT3, H2BC12, KLK11, COCH, ZFP57, ADM2, SLC16A4, KLF11, CAPG, WFS1, NIBAN1, PHLDA2, GADD45A, ATF3, TNFSF15, FGF21, PCDH1, HSPA1B, ENTREP3, ALDH1A1, SEMA6B, ACOX2, FKBP10, SEZ6L2, LIPG, NUPR1, RGS16, ATXN1, TGFB2, CBR1, TIMP4, LURAP1L, KCNJ5, FSCN1, EFHD1, FAM107B, RB1CC1, LAMP3, UNC5B, VEGFA, GSTM3, TRIM29, LCN15, PLAU, LDLRAD4, AOAH, LCN2, S100P, CST7, RNF144B, IQGAP2, CXCL5, DHRS3, TMPRSS3, GLMP, FRMD3
Column: pone.0161256.s002.docx-0-Gene_name
Caption: in CEA-producing cells having a fold change in expression >2 and FDR < 0.05 (**S1 Table**)  (DOCX)  Click here for additional data file

Genes (7): KLF11, CEACAM5, WFS1, PCDH1, GAPDH, GADD45A, DSP
Column: pone.0161256.s004.docx-0-gene
Caption: gene; forward and reverse primers were located in different exons of the corresponding gene (**S3 Table**)  (DOCX)  Click here for additional data file

Paper: PMC5008809
